Gene lists read by software from the paper's tables and supplementary files (Rummagene). Names were converted to human gene symbols, whatever the organism studied; row order is not kept.

Genes (26): AACS, AASS, ALDH1A3, ASPM, CD63, COL4A6, LDHB, LGALS7, MCM3, MLANA, MLPH, PARP1, PHLDA1, PLA1A, PRKAR1A, QPRT, S100A1, S100B, SDCBP, SERPINE2, SGK2, SNCA, TAF1A, TIMP1, UBE2C, WIPI1
Column: 41598_2017_Article_17330.nxml--Gene_symbol
Caption: correlated with ulceration, mitotic rate and Breslow thickness, and concordantly, AJCC stage (see Table **3**)  Association between each gene and histological features of melanomaALDH1A1HSP90AB1KITSPRR3TMEM45BKRT16

Genes (19): ALDH1A1, CDKN1A, CFAP263, GTF2F2, HSP90AB1, IRF7, IRX4, KIT, KRT16, MPDZ, REST, SFRP2, SPRR3, THBD, TMEM45B, WNT4, WNT5A, XRN2, ZBTB6
Column: 41598_2017_17330_MOESM4_ESM.xlsx-MM_PM_results-MM_-_PM_Feature_Ranking
Caption: the other top ranked genes (full list of all condition comparisons in Supplementary Table **S5**)  Supplementary Table S5

Genes (52): ALOX12, ANXA5, AOX1, AP1S2, ARPC1B, BCAN, BPY2, C1QC, CCL27, CD63, CD8A, CDK4, CMA1, DCT, DES, EXPH5, FLOT1, FN1, FOSL1, FYN, GSTM5, HBA1, HBB, KRT4, LDOC1, LGALS7, LRP2, MAP1S, MLANA, MLPH, MUC1, MUC7, OAS2, OGN, PDE2A, PFAS, PIP, PLA1A, PLAT, PON1, QPRT, RAB27A, RGS20, S100B, SDC1, SFN, SNCA, STAT1, TIMP1, TYR, VIM, WIPI1
Column: 41598_2017_17330_MOESM4_ESM.xlsx-PM_NS_results-PM_-_NS_Feature_Ranking
Caption: the other top ranked genes (full list of all condition comparisons in Supplementary Table **S5**)  Supplementary Table S5

Genes (99): AACS, AASS, ABCD1, AKR1B1, ALDH1A3, ALDH2, ALOX12, ANXA5, AP1S2, ARPC1B, ASPM, BAX, C1QB, C1QC, C3AR1, CANX, CD63, CD8A, CD9, CDC6, CDK4, CFI, CLU, COL4A1, COL4A6, EBF1, FAM107A, FANCL, FLOT1, FN1, FYN, GANAB, GFPT1, GRP, GSTM5, GYPC, HAO2, HBA1, HBB, HLA-B, HSPH1, IL6, ITGB4, LDHB, LRP2, LRP6, LYST, MCM3, ME2, MMP7, MMP9, MUC1, MUC20, MUC7, MYC, NBN, NDRG1, NME7, NR1D1, NR4A2, OGN, ORC6, PARP1, PDIA3, PHLDA1, PIP, PLA1A, PLAT, PLEKHF2, PNPLA3, POT1, PRC1, PRKAR1A, QPRT, RAD21, RGS20, RXRA, S100A1, S100B, SDC1, SDCBP, SELP, SEMA4A, SERPINE2, SFN, SGK2, SNCA, SNX1, STAT1, STMN2, TAF1A, TIMP1, TRPV1, TST, TYR, UBE2C, VIM, WNT3, ZNF521
Column: 41598_2017_17330_MOESM4_ESM.xlsx-MM_NS_results-MM_-_NS_Feature_Ranking
Caption: the other top ranked genes (full list of all condition comparisons in Supplementary Table **S5**)  Supplementary Table S5

Paper: PMC5725601
